Gene lists read by software from the paper's tables and supplementary files (Rummagene). Names were converted to human gene symbols, whatever the organism studied; row order is not kept.

Genes (8): APOC3 CXCL11 CYP3A4 DGAT2 HMGCS2 LCN2 MMP12 MMP3
Column: 41598_2020_Article_73288.nxml--Top_5_up_and_down_regulated_genes
Caption: diet condition revealed the differential expression of 299 genes (corresponding to 425 probes), including **1**  Top five differentially expressed genes (DEGs) in intestinal duodenum tissues at the time of CeD diagnosis versus post-gluten free dietary managementUpregulatedCXCL11MMP3LCN2MMP12DownregulatedHMGCS2CYP3A4DGAT2APOC3

Paper: PMC7529771
